Paper: PMC12060350
Gene lists read by software from the paper's tables and supplementary files (Rummagene). Names were converted to human gene symbols, whatever the organism studied; row order is not kept.

Column: 13059_2025_Article_3589.nxml-Table_7-Gene
Genes (10): BCL9, CASP8, EZR, GRM3, MAP3K1, PDGFRA, PRPF40B, SETDB1, TCF7L2, UBR5

Column: 13059_2025_Article_3589.nxml-Table_8-Gene
Genes (26): ATAD2, BCL9, CCDC47, CP, DBF4, DTNA, FGF23, GFM2, IFIT1, IRF2BP1, LRRC10B, MICU3, MSRB1, MTCL1, NID1, NSUN5, OR51B2, PCDHAC2, PRUNE2, QRICH1, RDX, THBS3, TP53BP1, URB2, ZMYM6, ZWINT

Column: 13059_2025_3589_MOESM1_ESM.xlsx-Table_S1-Unnamed_1
Genes (2454): AAK1, AATF, ABCG2, ABI1, ABL1, ABL2, ABT1, ACE, ACKR1, ACKR3, ACSL3, ACVR1, ACVR1B, ACVR1C, ACVR2A, ACVR2B, ACVRL1, ADA2, ADAM10, ADAM17, ADCK1, ADCK2, ADCK5, ADGRE5, ADIPOQ, ADM, ADNP, ADNP2, ADPGK, AFDN, AFF1, AFF2, AFF4, AGRP, AGT, AHR, AIMP1, AIRE, AKAP9, AKT2, AKT3, ALCAM, ALK, ALPK2, ALPK3, ALX1, ALX3, ALX4, AMBN, AMER1, AMHR2, ANGPTL5, ANGPTL7, ANPEP, APC, APLN, AR, ARAF, ARC, AREG, ARFGAP2, ARHGAP26, ARHGAP35, ARHGEF12, ARID1B, ARID3A, ARID3B, ARID5A, ARID5B, ARIH2, ARNT, ARNT2, ART1, ART4, ARTN, ARX, ASCL1, ASCL2, ASCL3, ASH1L, ASH2L, ASPSCR1, ASXL1, ATF1, ATF2, ATF3, ATF4, ATF5, ATF6, ATF6B, ATF7IP, ATG4B, ATIC, ATM, ATN1, ATOH1, ATOH7, ATR, ATRX, ATXN2, AURKB, AURKC, AVP, AXL, AZU1, B3GAT1, BACH1, BACH2, BANP, BARHL1, BARHL2, BARX1, BARX2, BATF, BATF3, BAZ1A, BAZ1B, BAZ2A, BAZ2B, BCAM, BCKDK, BCL10, BCL11A, BCL11B, BCL3, BCL6, BCL7A, BCL9, BCLAF1, BCR, BDNF, BHLHE22, BHLHE40, BHLHE41, BIRC3, BLK, BLM, BLZF1, BMP1, BMP10, BMP15, BMP2, BMP2K, BMP3, BMP4, BMP5, BMP6, BMP7, BMPR1A, BMPR1B, BMPR2, BMX, BNC1, BNC2, BRAF, BRCA1, BRCA2, BRD1, BRD2, BRD3, BRD4, BRD7, BRDT, BRIP1, BRPF1, BRPF3, BRSK1, BRSK2, BST1, BST2, BSX, BTAF1, BTBD3, BTG1, BTK, BUB1B, C22orf31, C3, C5, C5AR1, CAMK1, CAMK1D, CAMK1G, CAMK2A, CAMK2B, CAMK2D, CAMK2G, CAMK4, CAMKK1, CAMKK2, CAMKV, CAND1, CANT1, CARD11, CASK, CASZ1, CAT, CBFA2T3, CBFB, CBL, CBLB, CBLC, CBX2, CBX4, CBX5, CBX6, CBX7, CBX8, CCDC6, CCK, CCL1, CCL11, CCL14, CCL16, CCL17, CCL19, CCL2, CCL20, CCL21, CCL22, CCL26, CCL28, CCL4, CCL5, CCNB1IP1, CCND1, CCND2, CCND3, CCR1, CCR2, CCR3, CCR4, CCR5, CCR6, CCR7, CCR8, CCR9, CCT4, CD101, CD109, CD14, CD151, CD163, CD164, CD180, CD19, CD1D, CD1E, CD2, CD200, CD207, CD209, CD22, CD226, CD244, CD247, CD248, CD27, CD274, CD276, CD28, CD300C, CD302, CD320, CD34, CD37, CD38, CD3D, CD3E, CD3G, CD4, CD40, CD40LG, CD44, CD47, CD48, CD5, CD52, CD53, CD58, CD6, CD63, CD68, CD69, CD70, CD72, CD74, CD79A, CD79B, CD81, CD82, CD83, CD84, CD86, CD8A, CD8B, CD9, CD93, CD96, CD99, CDC42BPA, CDC42BPB, CDC42BPG, CDC7, CDC73, CDCP1, CDH1, CDH11, CDH2, CDH5, CDK10, CDK12, CDK13, CDK14, CDK15, CDK16, CDK17, CDK18, CDK19, CDK2, CDK3, CDK4, CDK5, CDK6, CDK7, CDK8, CDK9, CDKL1, CDKL2, CDKL3, CDKL5, CDKN2C, CDNF, CDX1, CDX2, CDX4, CEBPA, CEBPB, CEBPD, CEBPE, CEBPG, CEBPZ, CELF3, CER1, CERS2, CERS3, CERS4, CERS5, CERS6, CFAP20, CGA, CHD1, CHD1L, CHD2, CHD3, CHD4, CHD5, CHD6, CHEK2, CHGA, CHGB, CHIC2, CHUK, CIAO1, CIC, CIITA, CIRSR, CITED1, CITED2, CKLF, CLCF1, CLEC11A, CLK1, CLK2, CLK3, CLK4, CLOCK, CLP1, CLUL1, CMTM2, CMTM3, CMTM4, CMTM5, CMTM6, CMTM8, CNBP, CNOT3, CNOT4, CNOT8, CNPY3, COL1A1, COPS2, COPS5, COQ8A, CORO1A, CORT, COX6C, CR2, CREB1, CREB3, CREB3L1, CREB3L2, CREB5, CREBBP, CREBL2, CREBZF, CREG1, CREM, CRH, CRTC1, CRTC3, CRX, CSF1, CSF1R, CSF2, CSF2RB, CSF3, CSF3R, CSK, CSNK1A1, CSNK1D, CSNK1G1, CSNK1G2, CSNK1G3, CSNK2A2, CSPG5, CSRP1, CSRP2, CSRP3, CTCF, CTF1, CTLA4, CTNNB1, CUX1, CUX2, CX3CL1, CXCL10, CXCL11, CXCL12, CXCL14, CXCL2, CXCL8, CXCL9, CXCR3, CXCR4, CXCR5, CXCR6, CYLD, DACH1, DAPK1, DAPK2, DAPK3, DBP, DBX1, DBX2, DCLK1, DCLK2, DCLK3, DCP1A, DDB2, DDIT3, DDR1, DDR2, DDX10, DDX5, DDX6, DEAF1, DEFB1, DENND4A, DICER1, DIDO1, DKK1, DLX1, DLX2, DLX3, DLX4, DLX5, DLX6, DMBX1, DMPK, DMRT1, DMRT2, DMRTA2, DMTF1, DPF1, DPF2, DPF3, DPP4, DR1, DRAP1, DRGX, DSTYK, DTX2, DYRK1A, DYRK1B, DYRK2, DYRK3, DYRK4, E2F1, E2F2, E2F3, E2F4, E2F5, E2F6, E4F1, EBF1, EBF4, EBI3, ECD, EDN1, EDN2, EED, EEF2K, EGF, EGFR, EGLN2, EGR1, EGR2, EGR3, EGR4, EHF, EIF2AK1, EIF2AK2, EIF2AK3, EIF2AK4, ELF1, ELF2, ELF3, ELF4, ELF5, ELK1, ELK3, ELK4, ELL, ELN, EML4, EMX1, EMX2, EN1, EN2, ENDOU, ENG, ENO1, ENPEP, EOMES, EP300, EPAS1, EPCAM, EPGN, EPHA2, EPHA3, EPHA4, EPHA5, EPHA7, EPHA8, EPHB1, EPHB2, EPHB3, EPHB4, EPHB6, EPO, EPS15, ERBB2, ERBB4, ERC1, ERCC2, ERCC3, ERCC4, ERCC5, ERCC6, EREG, ERF, ERG, ERGIC2, ERMP1, ERN1, ERN2, ESM1, ESR1, ESR2, ESRRA, ESRRB, ESRRG, ETS1, ETS2, ETV1, ETV2, ETV3, ETV4, ETV5, ETV6, ETV7, EVX1, EVX2, EWSR1, EXT1, EXT2, EYA1, EYA2, EYA3, EYA4, EZH1, EZH2, F11R, F3, FAM20C, FAM3B, FAM3C, FAM3D, FANCA, FANCC, FANCD2, FAS, FASLG, FBXW7, FCAR, FCER2, FCGR1A, FCRL4, FEM1A, FES, FEV, FEZF2, FGF1, FGF10, FGF11, FGF12, FGF13, FGF14, FGF16, FGF17, FGF18, FGF19, FGF2, FGF20, FGF21, FGF22, FGF23, FGF3, FGF4, FGF5, FGF6, FGF8, FGF9, FGFR1, FGFR2, FGFR3, FGFR4, FGR, FH, FHL2, FHL5, FIGNL2, FIP1L1, FLI1, FLT1, FLT3, FLT3LG, FLT4, FNBP1, FOS, FOSB, FOSL1, FOSL2, FOXA1, FOXA2, FOXA3, FOXB1, FOXC1, FOXC2, FOXD1, FOXD2, FOXD3, FOXE1, FOXE3, FOXF1, FOXF2, FOXG1, FOXH1, FOXI1, FOXJ1, FOXJ2, FOXJ3, FOXK2, FOXL1, FOXL2, FOXM1, FOXN1, FOXN2, FOXN3, FOXO1, FOXO3, FOXO4, FOXP2, FOXP3, FOXQ1, FOXS1, FRK, FSHB, FSTL3, FUBP1, FUS, FUT4, FYN, FZD10, FZD4, FZD9, GABPA, GABPB1, GAK, GAL, GALP, GAS7, GAST, GATA1, GATA2, GATA3, GATA4, GATA5, GATA6, GBX1, GBX2, GCG, GCM1, GCM2, GDF10, GDF11, GDF15, GDF2, GDF3, GDF5, GDF6, GDF7, GDF9, GDNF, GFI1, GFI1B, GH1, GHRH, GHRL, GIP, GKN1, GLI1, GLI2, GLI3, GLIS1, GLIS2, GMFB, GMFG, GMPS, GNAQ, GNAS, GNRH1, GOLGA5, GP1BA, GP5, GP9, GPC3, GPHB5, GPHN, GPI, GREM1, GREM2, GRHL1, GRK1, GRK2, GRK3, GRK4, GRK5, GRK6, GRK7, GRN, GRP, GSC, GSC2, GSK3A, GSK3B, GSX1, GSX2, GTF2A1, GTF2B, GTF2E2, GTF2F1, GTF2F2, GTF2H1, GTF2H3, GTF2H4, GTF2I, GTF3A, GTF3C1, GTF3C2, GTF3C3, GTF3C4, GTF3C5, GTPBP1, GUCA2A, GUCY2D, GUCY2F, HAND1, HAND2, HASPIN, HBEGF, HCFC2, HCK, HDAC1, HDAC2, HDAC4, HDGF, HDX, HERPUD1, HES1, HES2, HES4, HES5, HES6, HES7, HESX1, HEY1, HEY2, HEYL, HGF, HHEX, HIC1, HIC2, HIF1A, HIF3A, HIP1, HIPK1, HIPK2, HIPK3, HIPK4, HIRA, HIVEP1, HIVEP2, HLF, HLTF, HLX, HMBOX1, HMG20B, HMGB1, HMGB2, HMGN2, HMGXB3, HMMR, HMX1, HMX2, HMX3, HNF1A, HNF1B, HNF4A, HNF4G, HNRNPA2B1, HOMEZ, HOXA1, HOXA10, HOXA11, HOXA13, HOXA2, HOXA3, HOXA4, HOXA5, HOXA7, HOXB1, HOXB13, HOXB2, HOXB3, HOXB4, HOXB5, HOXB6, HOXB7, HOXB8, HOXB9, HOXC10, HOXC11, HOXC12, HOXC13, HOXC4, HOXC5, HOXC6, HOXC8, HOXC9, HOXD1, HOXD10, HOXD11, HOXD12, HOXD13, HOXD3, HOXD4, HOXD8, HOXD9, HR, HRAS, HSF1, HSF2, HSF4, HSP90AB1, HSPB8, HUNK, IAPP, ICAM1, ICAM2, ICAM3, ICOS, ID2, ID3, ID4, IDH2, IER2, IFNA1, IFNB1, IFNE, IFNG, IFNGR1, IFNK, IFT172, IGF1, IGF2R, IGHMBP2, IGSF8, IKBKB, IKBKE, IKZF1, IKZF2, IKZF3, IKZF5, IL10, IL10RA, IL10RB, IL11, IL12A, IL12B, IL12RB1, IL13, IL13RA1, IL13RA2, IL15, IL16, IL17A, IL17B, IL17C, IL17D, IL17F, IL17RA, IL18, IL18R1, IL18RAP, IL19, IL1A, IL1R1, IL1R2, IL2, IL20, IL21, IL21R, IL22, IL23A, IL24, IL25, IL26, IL27, IL2RA, IL2RB, IL33, IL34, IL4, IL4R, IL5, IL5RA, IL6, IL6R, IL6ST, IL7, IL7R, IL9, IL9R, ILF2, ILF3, ILK, IMPG1, INHA, INHBA, INHBB, INHBC, INHBE, INS, INSL3, INSL5, INSL6, INSM1, INSM2, INSR, INSRR, IRAK1, IRAK2, IRAK3, IRAK4, IRF1, IRF2, IRF3, IRF4, IRF5, IRF6, IRF7, IRF8, IRF9, IRX1, IRX2, IRX3, IRX4, IRX5, IRX6, ISL1, ISL2, ISX, ITGA1, ITGA2, ITGA2B, ITGA3, ITGA4, ITGA5, ITGA6, ITGAE, ITGAL, ITGAV, ITGAX, ITGB1, ITGB2, ITGB3, ITGB4, ITK, JAG1, JAG2, JAK1, JAK2, JAK3, JAM2, JARID2, JAZF1, JMJD4, KAT2A, KAT5, KAT6A, KAT6B, KAT7, KCNIP3, KDM3B, KDM4C, KDM5A, KDM5C, KDM6A, KDR, KDSR, KEAP1, KEL, KIAA0040, KIAA1549, KIT, KITLG, KLF1, KLF10, KLF11, KLF12, KLF13, KLF14, KLF15, KLF16, KLF2, KLF3, KLF4, KLF5, KLF6, KLF7, KLF8, KLF9, KLHL21, KLHL5, KLRB1, KLRK1, KMT2A, KMT5B, KRAS, KSR1, KSR2, KTN1, L1CAM, L3MBTL1, LAG3, LAMP1, LAMP2, LAMP3, LARP1, LAS1L, LASP1, LATS1, LATS2, LBX1, LBX2, LCK, LCP1, LDB1, LDB2, LDOC1, LECT2, LEF1, LEFTY2, LEP, LEPR, LHFPL6, LHX1, LHX2, LHX3, LHX4, LHX5, LHX6, LHX8, LHX9, LIF, LIFR, LIMA1, LIMK1, LIMK2, LIN28A, LITAF, LMO1, LMO2, LMO3, LMO4, LMO7, LMTK1, LMTK2, LMTK3, LMX1A, LMX1B, LPP, LRP1, LRRC14, LRRK1, LRRK2, LRSAM1, LSR, LTA, LTB, LTBP1, LTBP2, LTBP3, LTBP4, LTN1, LY75, LY9, LYL1, LYN, LZTR1, LZTS1, MAF, MAFB, MAFF, MAFG, MAFK, MAK, MALT1, MAML2, MAMLD1, MANF, MANSC1, MAP2K1, MAP2K2, MAP2K3, MAP2K4, MAP2K5, MAP2K6, MAP2K7, MAP3K1, MAP3K10, MAP3K11, MAP3K12, MAP3K13, MAP3K14, MAP3K15, MAP3K19, MAP3K2, MAP3K20, MAP3K21, MAP3K3, MAP3K4, MAP3K5, MAP3K6, MAP3K7, MAP3K8, MAP3K9, MAP4K1, MAP4K2, MAP4K3, MAP4K4, MAP4K5, MAPK1, MAPK10, MAPK11, MAPK12, MAPK13, MAPK14, MAPK15, MAPK3, MAPK4, MAPK7, MAPK8, MAPK8IP1, MAPK9, MAPKAPK2, MAPKAPK3, MAPKAPK5, MARK1, MARK2, MARK3, MARK4, MAST1, MAST2, MAST3, MAST4, MASTL, MATK, MAX, MAZ, MBD1, MBD2, MBD4, MBNL2, MCAM, MDK, MDM2, MDM4, MECOM, MECP2, MED1, MED12, MED14, MED15, MED16, MED21, MED23, MED24, MED27, MED6, MED7, MEF2A, MEF2C, MEF2D, MEIS1, MEIS2, MEIS3, MELK, MELTF, MEN1, MEOX1, MEOX2, MERTK, MESP2, MET, METTL3, MFSD12, MGA, MGAT5, MICALL1, MID1, MIER1, MIF, MINK1, MIS18BP1, MITF, MIXL1, MKNK1, MKNK2, MKX, MLF1, MLH1, MLKL, MLLT1, MLLT10, MLLT11, MLLT3, MLLT6, MLN, MLX, MLXIP, MLXIPL, MME, MN1, MNAT1, MNDA, MNT, MNX1, MOK, MORF4L1, MORF4L2, MOS, MPL, MRC1, MRC2, MS4A1, MSC, MSH2, MSH6, MSI2, MSN, MSR1, MST1R, MSTN, MSX1, MSX2, MTA2, MTCP1, MTF1, MTF2, MTOR, MUSK, MUTYH, MXD1, MXD3, MXD4, MXI1, MYB, MYBBP1A, MYBL1, MYBL2, MYC, MYCL, MYCN, MYDGF, MYF5, MYF6, MYH11, MYH9, MYLK, MYLK2, MYLK3, MYLK4, MYO3A, MYO3B, MYOD1, MYOG, MYRF, MYT1, MYT1L, MZF1, NAB1, NAB2, NAMPT, NBN, NCALD, NCAM1, NCKIPSD, NCOA1, NCOA2, NCOA3, NCOA4, NCOA6, NCOR1, NCOR2, NCR1, NDP, NECTIN1, NECTIN2, NECTIN3, NEK1, NEK10, NEK11, NEK2, NEK3, NEK4, NEK5, NEK6, NEK7, NEK8, NEK9, NENF, NEUROD1, NEUROD2, NEUROD4, NEUROD6, NEUROG1, NEUROG2, NEUROG3, NF1, NF2, NFAT5, NFATC1, NFATC2, NFATC3, NFATC4, NFE2, NFE2L1, NFE2L2, NFE2L3, NFIA, NFIB, NFIC, NFIL3, NFIX, NFKB1, NFKB2, NFKBIA, NFKBIB, NFKBIE, NFKBIL1, NFRKB, NFX1, NFYA, NFYB, NFYC, NGF, NGFR, NHLH2, NIM1K, NIN, NKRF, NKX1-1, NKX1-2, NKX2-1, NKX2-2, NKX2-3, NKX2-4, NKX2-5, NKX2-6, NKX2-8, NKX3-1, NKX3-2, NKX6-1, NLK, NMB, NMI, NOBOX, NODAL, NONO, NOTCH2, NOTO, NPAS1, NPAS2, NPFF, NPM1, NPPA, NPPB, NPPC, NPR1, NPR2, NPY, NR0B1, NR0B2, NR1D1, NR1D2, NR1H2, NR1H3, NR1H4, NR1I2, NR1I3, NR2C1, NR2C2, NR2E1, NR2E3, NR2F1, NR2F2, NR2F6, NR3C1, NR3C2, NR4A1, NR4A2, NR4A3, NR5A1, NR6A1, NRAS, NRBP1, NRBP2, NRF1, NRG2, NRG4, NRIP1, NRK, NRL, NRP1, NRTN, NSD1, NSD2, NSD3, NT5E, NTF3, NTF4, NTRK1, NTRK2, NTRK3, NTS, NUAK1, NUAK2, NUDT6, NUFIP2, NUMA1, NUMBL, NUP214, NUP98, NUTM1, OGN, OLIG1, OLIG2, OLIG3, OMD, ONECUT1, ONECUT2, ONECUT3, OPTN, OSGIN1, OSM, OSR1, OSTN, OTP, OTUD7B, OTX1, OVOL1, OXSR1, OXT, PAFAH1B2, PAK1, PAK2, PAK3, PAK4, PAK5, PALB2, PASK, PATZ1, PAX1, PAX2, PAX3, PAX4, PAX5, PAX6, PAX7, PAX9, PAXIP1, PBK, PBX1, PBX2, PBX3, PBX4, PCGF2, PCGF3, PCM1, PCSK7, PDCD1, PDCD1LG2, PDGFA, PDGFB, PDGFC, PDGFD, PDGFRA, PDGFRB, PDGFRL, PDIK1L, PDK2, PDK3, PDK4, PDLIM5, PDPK1, PDX1, PDYN, PEAK1, PECAM1, PENK, PER1, PER2, PER3, PGF, PGR, PHC1, PHF11, PHF3, PHKG1, PHKG2, PHOX2A, PHOX2B, PHRF1, PHTF1, PIAS2, PIAS3, PICALM, PIK3CA, PIK3R1, PIK3R4, PIM1, PIM2, PIM3, PINK1, PITX2, PITX3, PKDCC, PKMYT1, PKN1, PKN2, PKN3, PKNOX1, PKNOX2, PLAG1, PLAGL1, PLAGL2, PLAU, PLAUR, PLK1, PLK2, PLK3, PLRG1, PLXNC1, PMCH, PMF1, PML, PMS1, PMS2, PNCK, PNOC, POMC, POU1F1, POU2AF1, POU2F1, POU2F2, POU2F3, POU3F1, POU3F2, POU3F3, POU3F4, POU4F1, POU4F2, POU4F3, POU5F2, POU6F2, PPARA, PPARD, PPARG, PPARGC1A, PPBP, PPP1R13L, PPY, PRCC, PRDM1, PRDM10, PRDM11, PRDM12, PRDM13, PRDM14, PRDM15, PRDM16, PRDM2, PRDM4, PRDM5, PRDM6, PRDM8, PREB, PRF1, PRICKLE3, PRKAA1, PRKAA2, PRKACA, PRKACB, PRKAR1A, PRKCA, PRKCB, PRKCD, PRKCE, PRKCG, PRKCH, PRKCI, PRKCQ, PRKCZ, PRKD1, PRKD2, PRKD3, PRKDC, PRKG1, PRL, PRLH, PRNP, PROCR, PROK1, PROK2, PROM1, PROP1, PROX1, PROX2, PRP4K, PRR7, PRRX1, PRRX2, PSIP1, PSKH1, PSMC5, PTCH1, PTGDR2, PTGFRN, PTH, PTH2, PTHLH, PTK2, PTK2B, PTK6, PTK7, PTN, PTPN11, PTPRC, PTPRJ, PTTG1IP, PXK, PYY, QRFP, RABEP1, RABEP2, RAD51B, RAF1, RANBP17, RAP1GDS1, RARA, RARB, RARG, RASSF7, RAX, RAX2, RB1, RBBP5, RBBP9, RBL1, RBL2, RBM15, RBPJ, RBPJL, RCVRN, RECQL4, REL, RELA, RELB, REPIN1, RERE, REST, RET, RETN, RETNLB, REV3L, RFX1, RFX2, RFX3, RFX5, RFXANK, RGCC, RHAG, RHCE, RHOH, RIMS3, RING1, RIOK1, RIOK3, RIPK1, RIPK2, RIPK3, RIPK4, RLF, RLIM, RLN3, RNASEL, RNF10, RNF103, RNF112, RNF114, RNF115, RNF13, RNF14, RNF141, RNF144A, RNF2, RNF213, RNF24, RNF4, RNF41, RNF8, ROCK1, ROCK2, ROR1, ROR2, RORA, RORB, RORC, ROS1, RPL22, RPN1, RPS6KA1, RPS6KA2, RPS6KA3, RPS6KA4, RPS6KA5, RPS6KA6, RPS6KB1, RPS6KB2, RPS6KC1, RPS6KL1, RREB1, RRN3, RTRAF, RUNX1, RUNX1T1, RUNX2, RUNX3, RXRA, RXRB, RXRG, RYK, S100A6, SAFB, SALL1, SALL2, SALL3, SALL4, SAP18, SAP30, SAP30BP, SART3, SATB1, SATB2, SBDS, SBK2, SCAND1, SCG2, SCGB3A1, SCML2, SCRT1, SCRT2, SCT, SCYL2, SCYL3, SDC1, SDHAF2, SDHB, SDHD, SEBOX, SEC23B, SELL, SELP, SEMA3A, SEMA3B, SEMA3C, SEMA3D, SEMA3E, SEMA3F, SEMA3G, SEMA4A, SEMA4B, SEMA4C, SEMA4D, SEMA4F, SEMA4G, SEMA5A, SEMA5B, SEMA6A, SEMA6B, SEMA6C, SEMA6D, SEMA7A, SERTAD1, SERTAD2, SETBP1, SETD2, SETD4, SETDB1, SF1, SFPQ, SGK1, SGK2, SGK3, SH3GL1, SHOX2, SIAH1, SIAH2, SIGLEC1, SIK2, SIK3, SIM1, SIM2, SIN3B, SIX1, SIX2, SIX3, SIX4, SIX5, SIX6, SLAMF1, SLAMF7, SLC25A40, SLC3A2, SLC44A1, SLC45A3, SLC4A1, SLC67A1, SLIT1, SLIT2, SLK, SMAD1, SMAD2, SMAD3, SMAD4, SMAD5, SMAD6, SMAD7, SMAD9, SMARCA1, SMARCA2, SMARCA4, SMARCA5, SMARCAD1, SMARCAL1, SMARCB1, SMARCC1, SMARCC2, SMARCE1, SMG1, SMO, SMYD5, SNAI1, SNAI2, SNAI3, SNAPC1, SNAPC2, SNAPC5, SND1, SNRK, SNW1, SOCS1, SOX1, SOX10, SOX11, SOX12, SOX13, SOX14, SOX15, SOX17, SOX18, SOX2, SOX21, SOX3, SOX30, SOX4, SOX5, SOX6, SOX8, SOX9, SP1, SP2, SP3, SP4, SPDEF, SPEN, SPI1, SPP1, SRA1, SRC, SREBF1, SREBF2, SRF, SRGAP3, SRMS, SRPK1, SRPK2, SRPK3, SRSF3, SRY, SS18, SS18L1, SSRP1, SST, ST18, STAT1, STAT2, STAT3, STAT4, STAT5A, STAT5B, STAT6, STC1, STC2, STIL, STK10, STK11, STK16, STK17B, STK24, STK25, STK26, STK3, STK31, STK32A, STK32B, STK32C, STK33, STK35, STK36, STK38, STK38L, STK39, STK4, STK40, STKLD1, STRADA, STRADB, STYK1, SUFU, SUPT16H, SUPT20H, SUPT3H, SUPT4H1, SUPT5H, SUPT6H, SUZ12, SYK, TAC1, TADA2A, TADA3, TAF11, TAF12, TAF13, TAF15, TAF1A, TAF1B, TAF1C, TAF2, TAF3, TAF4, TAF4B, TAF5, TAF5L, TAF6, TAF6L, TAF7, TAF9, TAL1, TAL2, TAOK1, TAOK2, TAOK3, TBC1D10B, TBCK, TBK1, TBPL1, TBR1, TBX1, TBX10, TBX15, TBX18, TBX19, TBX2, TBX20, TBX21, TBX22, TBX3, TBX4, TBX5, TBX6, TBXT, TCEA1, TCEAL1, TCEAL9, TCERG1, TCF12, TCF15, TCF19, TCF20, TCF21, TCF3, TCF4, TCF7, TCF7L1, TCF7L2, TCFL5, TCL1A, TEAD1, TEAD2, TEAD3, TEAD4, TEC, TECPR1, TEF, TEK, TESK1, TESK2, TET1, TET2, TEX14, TFAM, TFAP2A, TFAP2B, TFAP2C, TFAP2D, TFAP4, TFB1M, TFB2M, TFCP2, TFCP2L1, TFDP2, TFE3, TFEB, TFEC, TFG, TFPT, TFRC, TG, TGFA, TGFB1, TGFB1I1, TGFB2, TGFB3, TGFBR1, TGFBR2, TGIF1, TGIF2, THBD, THPO, THRA, THRAP3, THRB, THY1, TICRR, TIE1, TIMELESS, TLK1, TLK2, TLR1, TLR10, TLR2, TLR3, TLR4, TLR6, TLR8, TLX1, TLX3, TMEM121B, TMEM259, TMEM260, TMF1, TNC, TNF, TNFAIP3, TNFRSF11A, TNFRSF11B, TNFRSF12A, TNFRSF13B, TNFRSF13C, TNFRSF17, TNFRSF1A, TNFRSF1B, TNFRSF4, TNFRSF8, TNFRSF9, TNFSF10, TNFSF11, TNFSF12, TNFSF13B, TNFSF14, TNFSF15, TNFSF18, TNFSF8, TNFSF9, TNIK, TNK1, TNK2, TONSL, TOP1, TOR2A, TOX, TOX3, TP53, TP53I13, TP53RK, TP63, TP73, TPM3, TPM4, TPR, TRH, TRIB1, TRIB2, TRIB3, TRIM10, TRIM13, TRIM15, TRIM24, TRIM25, TRIM26, TRIM27, TRIM28, TRIM3, TRIM33, TRIM38, TRIM62, TRIO, TRIP10, TRIP11, TRIP13, TRIP4, TRIP6, TRMT1, TRPM6, TRPM7, TRPS1, TRRAP, TSC2, TSC22D1, TSC22D2, TSC22D3, TSC22D4, TSHB, TSHR, TSHZ1, TSHZ3, TSSK1B, TSSK2, TSSK4, TTBK1, TTBK2, TTK, TTL, TTLL4, TTLL5, TUB, TULP1, TULP2, TULP3, TULP4, TWF1, TWF2, TWIST1, TXK, TXLNA, TYK2, TYRO3, UBP1, UBR4, UBTF, UCN, UCN2, UCN3, UHMK1, UHRF1, ULK1, ULK2, ULK3, ULK4, UNCX, USE1, USF1, USF2, UTF1, VAX1, VAX2, VCAM1, VDR, VEGFA, VEGFB, VEGFC, VEGFD, VEZF1, VGF, VGLL1, VIP, VPS72, VRK1, VRK2, VRK3, VSX1, VSX2, WDR45B, WEE2, WHR1, WNK2, WNK3, WNK4, WRN, WT1, XBP1, XCL1, XPA, XPC, YAF2, YBX1, YBX2, YBX3, YEATS4, YY1, ZAP70, ZAR1, ZBTB11, ZBTB14, ZBTB16, ZBTB17, ZBTB18, ZBTB20, ZBTB21, ZBTB24, ZBTB25, ZBTB32, ZBTB33, ZBTB35, ZBTB38, ZBTB39, ZBTB40, ZBTB43, ZBTB47, ZBTB48, ZBTB6, ZBTB7A, ZBTB7B, ZDHHC1, ZEB1, ZEB2, ZFAND3, ZFAND5, ZFHX2, ZFHX3, ZFHX4, ZFP28, ZFP30, ZFP36, ZFP36L2, ZFP37, ZFP62, ZFP64, ZFP69B, ZFP92, ZFPL1, ZFPM1, ZFPM2, ZFR, ZHX1, ZHX2, ZHX3, ZIC1, ZIC2, ZIC3, ZIC4, ZIC5, ZKSCAN1, ZKSCAN8, ZMYM2, ZMYM4, ZMYND11, ZNF10, ZNF106, ZNF112, ZNF12, ZNF132, ZNF133, ZNF134, ZNF135, ZNF140, ZNF142, ZNF143, ZNF146, ZNF148, ZNF157, ZNF16, ZNF165, ZNF169, ZNF174, ZNF175, ZNF18, ZNF182, ZNF184, ZNF185, ZNF189, ZNF19, ZNF197, ZNF2, ZNF200, ZNF202, ZNF205, ZNF207, ZNF213, ZNF215, ZNF217, ZNF219, ZNF23, ZNF232, ZNF234, ZNF235, ZNF236, ZNF239, ZNF24, ZNF248, ZNF25, ZNF250, ZNF251, ZNF26, ZNF263, ZNF264, ZNF268, ZNF274, ZNF275, ZNF277, ZNF281, ZNF282, ZNF287, ZNF3, ZNF304, ZNF318, ZNF319, ZNF32, ZNF331, ZNF35, ZNF354A, ZNF358, ZNF362, ZNF384, ZNF395, ZNF408, ZNF41, ZNF410, ZNF414, ZNF423, ZNF444, ZNF461, ZNF473, ZNF483, ZNF510, ZNF516, ZNF521, ZNF532, ZNF544, ZNF576, ZNF581, ZNF613, ZNF629, ZNF630, ZNF639, ZNF646, ZNF649, ZNF668, ZNF672, ZNF691, ZNF692, ZNF696, ZNF7, ZNF706, ZNF711, ZNF746, ZNF76, ZNF79, ZNF8, ZNF81, ZNF831, ZNHIT6, ZRANB2, ZSCAN10, ZSCAN12, ZSCAN2, ZSCAN20, ZSCAN26, ZSCAN9, ZXDC
